Paper: PMC12434053
Source: Rummagene, which extracts columns of genes from supplementary tables. Genes are given as human symbols even where the study used another organism, and not in the table's order.

Column: Table_3.xlsx-NETSseq_low_expressed-Astrocyte
Genes (12): LDB2 EFHC2 KIF24 WNT7A FSHR CRIP2 FBLN1 POU3F1 CBS SULF1 MYOZ2 CCDC8

Column: Table_3.xlsx-NETSseq_low_expressed-Basket
Genes (11): LBX1 ADGRF4 VWC2L ALOXE3 KCNA4 GPR153 C1R SLC17A4 XDH PRAMEF20 ISLR2

Column: Table_3.xlsx-NETSseq_low_expressed-Golgi
Genes (14): OSBPL10 RAX ZPBP TLL2 SYTL5 DNAJC5G ITGA11 FGF18 ASS1 OPRD1 RBM20 EGFLAM WFDC9 PROKR1

Column: Table_3.xlsx-NETSseq_low_expressed-Granule
Genes (11): LMNTD2 DEGS2 SEMA3G SLC7A4 LURAP1L PPP1R1C LCN8 RORC FUT1 MRGPRF CASP12

Column: Table_3.xlsx-NETSseq_low_expressed-Microglia
Genes (13): VNN2 SLC17A9 CYP26C1 CCL2 LRRC74A GAPT F13A1 MMP2 STX11 FCGR2B IL21R CLEC1A IL27

Column: Table_3.xlsx-NETSseq_low_expressed-ODC
Genes (9): RBP7 FLNC PSKH2 TRPV6 TMEM171 OR7A5 MND1 CPB2 MET

Column: Table_3.xlsx-NETSseq_low_expressed-OPC
Genes (10): FBN3 HMX1 HAS2 HRK ETNK2 C6orf118 INAVA ZNF114 BCL11B MMP3

Column: Table_3.xlsx-NETSseq_low_expressed-Purkinje
Genes (10): TERB1 CFAP58 KCNN1 GAL SLC12A3 WNT16 NPR1 SLCO4A1 REG3G VWDE

Column: Table_3.xlsx-NETSseq_medium_expressed-Astrocyte
Genes (13): ATP1A4 PIRT FAM167A GDF10 PON3 SLC30A10 RORB SPX LMNTD1 POU3F4 DDIT4L WNT3 TGFB2

Column: Table_3.xlsx-NETSseq_medium_expressed-Basket
Genes (11): GIPC2 CLCNKA ZNF804B DACT2 SLC38A5 SLN RSPO1 ADAMTS2 C11orf97 LGALS16 TRPC6

Column: Table_3.xlsx-NETSseq_medium_expressed-Golgi
Genes (11): SLC30A3 COL24A1 SYNDIG1L SAMD3 WFDC8 FAM81A PAPPA2 DLGAP2 TMEM200A OTOGL LYPD6B

Column: Table_3.xlsx-NETSseq_medium_expressed-Granule
Genes (14): MPP7 INSM1 ITGA4 LMAN1L MRLN COL13A1 UNCX BARHL1 GPR83 CPLX3 PRR35 DKK4 RHBG CERKL

Column: Table_3.xlsx-NETSseq_medium_expressed-Microglia
Genes (15): AANAT IFI30 SIGLEC11 LYL1 HLA-DRB5 APOC1 OLFML3 ADGRG5 BST2 MYOF TMIGD3 LILRA2 ELF4 MNDA PLA2G4A

Column: Table_3.xlsx-NETSseq_medium_expressed-ODC
Genes (11): VWA1 ENPP6 TMEM125 LAYN GIPR GALNT15 HOXD1 KIF6 STEAP1B DAPK2 PIEZO2

Column: Table_3.xlsx-NETSseq_medium_expressed-OPC
Genes (9): FAM162B SEMA3D FMO2 PRKG2 TSHZ3 VIPR2 USP43 DLL3 FZD9

Column: Table_3.xlsx-NETSseq_medium_expressed-Purkinje
Genes (13): AGTR2 SKOR2 ADGRL2 EBF3 CFAP161 IL1RAPL2 DEFB1 ANKRD33B GFRA2 TMTC1 KCNJ1 LTK SACK1D

Column: Table_3.xlsx-NETSseq_high_expressed-Astrocyte
Genes (9): RGS20 PHYHD1 S1PR1 ACBD7 FAM107A ID4 LGI4 SOX9 KLHDC8A

Column: Table_3.xlsx-NETSseq_high_expressed-Basket
Genes (11): BHLHE22 NEUROG2 GALNT14 KIT HRH3 TCERG1L EFCC1 SCGN ABTB3 ADRA1B MARCHF11

Column: Table_3.xlsx-NETSseq_high_expressed-Golgi
Genes (14): CACNG3 LGI2 GRM2 CHRNA6 CPLX4 STC1 CCBE1 THSD7B PAX2 PENK BTNL9 NRG1 B3GALT5 GULP1

Column: Table_3.xlsx-NETSseq_high_expressed-Granule
Genes (11): SHISA8 SLC22A31 CCDC175 SYNPR CRYM SPHKAP SV2B KCNK9 RBFOX3 FAT2 ANKS4B

Column: Table_3.xlsx-NETSseq_high_expressed-Microglia
Genes (15): SLCO2B1 RGS1 MS4A6A C3 LST1 CLEC7A RHBDF2 CSF1R FAM177B MS4A7 FGD2 PLCB2 CX3CR1 APBB1IP HLA-DMB

Column: Table_3.xlsx-NETSseq_high_expressed-ODC
Genes (15): RNF220 SLC5A11 ERMN MAG TMEM98 OPALIN HSPA2 TMEM235 MOBP PLP1 TF CARNS1 MOG ANLN CD22

Column: Table_3.xlsx-NETSseq_high_expressed-OPC
Genes (14): PDGFRA FMO3 GALR1 OPTC CRISPLD2 KLRC3 PCDH20 MROH9 OLIG2 CACNG4 SMOC1 FERMT1 C1QL2 B3GNT7

Column: Table_3.xlsx-NETSseq_high_expressed-Purkinje
Genes (15): COL4A2 GNG13 FSTL4 TMEM200B TRPC3 CALB1 TP53AIP1 CACNA1G SLC1A6 CA8 PPP1R17 ARHGEF33 CASQ2 GPR63 COL4A1

Column: Table_10.xlsx-Sheet1-Unnamed_1
Genes (7): SLC1A3 RBFOX3 OLIG2 ITPR1 DAO SOX2 SORCS3
